Paper: PMC3766266 (part 23 of 105)
Gene lists read by software from the paper's tables and supplementary files (Rummagene). Names were converted to human gene symbols, whatever the organism studied; row order is not kept.

Column: 1476-4598-12-70-S6.xlsx-c2_all_v3_1_symbols_7ARACNE_FAe-FBP2
Genes (2082): AARSD1, ABAT, ABCA1, ABCA6, ABCB10, ABCB4, ABCB6, ABCB7, ABCC1, ABCC10, ABCC5, ABCC8, ABHD2, ABHD5, ABI3BP, ABLIM1, ABR, ACADL, ACADVL, ACAP1, ACAT1, ACER3, ACKR1, ACOT13, ACOT7, ACSM2A, ACSS1, ACTN2, ACTN3, ACTR3, ACVR2A, ADA, ADAM10, ADAM12, ADAM19, ADAMTS3, ADCY1, ADCY8, ADD1, ADGRG1, ADGRG6, ADGRL2, ADH1B, ADIRF, ADORA1, ADRA2B, AEN, AFMID, AFP, AGFG1, AGPAT3, AGPAT4, AGR2, AHCY, AHR, AK4, AKIP1, AKR1B1, AKR1C3, AKT1, AKT1S1, AKT2, ALAD, ALB, ALCAM, ALDH1A3, ALDH6A1, ALPP, ANGPT1, ANGPT2, ANGPTL4, ANK3, ANKH, ANKK1, ANP32A, ANP32E, ANXA1, ANXA2, ANXA3, ANXA4, AP1S2, AP2B1, AP4E1, AP5S1, APC, APEX1, API5, APLN, APLP2, APOBEC3A, APOBEC3B, APOC1, APOC3, APOC4, APOM, AQP8, ARAF, ARF3, ARF6, ARG1, ARG2, ARHGAP1, ARHGAP17, ARHGAP29, ARHGAP35, ARHGAP42, ARHGEF10L, ARHGEF15, ARHGEF2, ARHGEF4, ARID4A, ARID5A, ARL6IP5, ARNT2, ARPC1A, ARPC1B, ARPC2, ARPP19, ARRB1, ARRB2, ARRDC4, ARSJ, AS3MT, ASB6, ASL, ASPM, ASPN, ASS1, ASTN2, ASXL1, ATAD2, ATF1, ATF2, ATF3, ATF5, ATF7IP2, ATIC, ATOX1, ATP13A3, ATP1B1, ATP5F1A, ATP5F1C, ATP5F1D, ATP5IF1, ATP5MC3, ATP5MG, ATP6AP1, ATP6V0E1, ATP6V1A, ATP6V1D, ATP6V1F, ATP6V1G1, ATP7B, ATRAID, ATXN1, ATXN10, AURKA, AURKB, AVP, AZGP1, AZIN1, B3GALNT1, B4GALT6, BAD, BAG4, BAP1, BARD1, BASP1, BAZ2B, BBOX1, BCAR3, BCAT1, BCL2, BCL2L11, BCL2L2, BCLAF1, BDNF, BEND6, BGLAP, BHLHE40, BHLHE41, BIN1, BIRC5, BIVM, BLCAP, BLOC1S1, BLTP2, BLZF1, BMAL2, BMF, BMI1, BMP2, BMPR1B, BMX, BNC2, BPI, BPTF, BRCA1, BRMS1L, BST2, BTC, BTK, BTN2A2, BTNL8, BTNL9, BUB1, BUB3, BYSL, C14orf132, C19orf47, C1GALT1, C1QL1, C1QTNF1, C1QTNF6, C3, C4A, C4BPA, C5orf63, C6, C6orf89, C9orf40, CA12, CA2, CA3, CA5A, CA6, CAB39, CACHD1, CACNA1A, CACNA1C, CACNA1H, CACNA1S, CAD, CADM1, CADM3, CALB1, CALCRL, CALD1, CALM2, CALR, CAMK1D, CAMK2A, CAMK2D, CAMK2G, CAND1, CAPN1, CAPN3, CAPN6, CAPZA2, CARD10, CARD9, CASP1, CASP3, CASP4, CASP7, CASP8, CASP9, CASR, CAT, CAVIN2, CBR1, CBX6, CCDC125, CCDC152, CCDC198, CCDC80, CCDC85A, CCDC86, CCL19, CCL21, CCL26, CCL5, CCN1, CCN2, CCNA2, CCNB1, CCNB2, CCND1, CCND2, CCND3, CCNG2, CCPG1, CCR6, CCR7, CCRL2, CCT2, CCT6A, CCT7, CD151, CD180, CD226, CD24, CD320, CD38, CD4, CD40LG, CD44, CD47, CD55, CD6, CD68, CD7, CD74, CD9, CD93, CDC25A, CDC37, CDC45, CDC5L, CDC6, CDCA3, CDH11, CDH2, CDH6, CDK1, CDK16, CDK2, CDK2AP2, CDK4, CDK5R1, CDK5RAP2, CDK7, CDK8, CDK9, CDKN1A, CDKN1C, CDKN2A, CDV3, CEBPA, CEBPB, CEBPD, CEBPG, CEL, CELF2, CELSR1, CELSR2, CEMIP, CEMIP2, CENPA, CENPB, CENPH, CENPM, CENPO, CENPQ, CEP15, CEP192, CEP250, CEP44, CFD, CFLAR, CGN, CH25H, CHCHD1, CHN1, CHP2, CHRM1, CHST2, CHST7, CHUK, CIDEA, CIDEC, CIRSR, CITED2, CITED4, CKAP2L, CKMT2, CLCA1, CLCA2, CLCN3, CLEC11A, CLGN, CLIC4, CLINT1, CLK1, CLK4, CLN5, CLPS, CLSPN, CLSTN3, CLU, CLYBL, CNOT4, CNOT9, CNRIP1, CNTN3, CNTN6, COCH, COL13A1, COL15A1, COL16A1, COL18A1, COL1A1, COL1A2, COL2A1, COL3A1, COL6A1, COL6A3, COL8A2, COMP, COMT, COX7A2, COX7A2L, COX7C, CP, CPSF4, CPT1B, CPT1C, CRABP2, CREB1, CREB3L2, CREB5, CREG1, CREM, CRK, CRY2, CRYAB, CSE1L, CSF1, CSF2RB, CSK, CSN2, CSN3, CSNK1D, CSNK2A1, CSNK2A2, CSNK2B, CSPG5, CSRNP2, CST1, CST7, CTBP2, CTDSP2, CTNNB1, CTPS1, CTSB, CTSC, CTSE, CTSG, CTSH, CTSK, CTSS, CTTN, CUEDC1, CUL1, CUX2, CXCL1, CXCL10, CXCL12, CXCL2, CXCL6, CXCL8, CYB5A, CYBA, CYBRD1, CYCS, CYFIP2, CYP21A2, CYP26B1, CYP2S1, CYP2U1, CYP4A11, CYP4B1, DAB1, DAB2IP, DACT3, DAD1, DAP3, DAPK2, DAXX, DBI, DCAF5, DCN, DDR1, DDR2, DDX19A, DDX20, DDX27, DDX4, DDX46, DDX50, DDX60, DEF6, DEFA5, DEFB105B, DEGS2, DENND2B, DENND2D, DEPDC5, DGKE, DGKZ, DHFR, DHRS1, DHRS7C, DHX9, DIO1, DKK2, DLG1, DLGAP1, DLGAP5, DLK1, DLX4, DNAAF10, DNAJB12, DNM1, DNM2, DNM3, DOLK, DPF3, DPM2, DPT, DPYSL3, DRC8, DRD5, DSCC1, DST, DTD1, DTNA, DTYMK, DUOX1, DUOX2, DUSP1, DUSP10, DUSP4, DUSP8, DUT, DYNC1I1, DYNC1I2, DYNLL1, DYNLT3, DYRK4, DZIP1, E2F3, EBF1, ECI2, ECM1, ECM2, ECSIT, ECT2, EDIL3, EDN1, EDN3, EDNRB, EEF1B2, EEF1G, EEF2, EEF2K, EFEMP2, EFNA1, EFNA5, EFS, EGLN3, EGR4, EHBP1L1, EHMT1, EID3, EIF2AK1, EIF3B, EIF3G, EIF4E2, EIF4EBP2, EIF4G1, EIF5B, ELAPOR1, ELAVL3, ELAVL4, ELF1, ELK1, ELOB, EMB, ENAH, ENC1, ENDOD1, ENO1, ENO2, ENPP2, ENSA, ENTPD1, ENTPD5, ENTPD6, ENTPD8, EOMES, EP300, EPAS1, EPB41L2, EPB41L4B, EPCAM, EPCIP, EPHA7, EPHB2, EPHB3, EPHB4, EPHB6, EPOR, EPRS1, ERBB3, ERCC5, ERCC6, ERCC6L, ERICH3, ERO1A, ERO1B, ERRFI1, ESRP2, ETHE1, ETS1, ETS2, EVC, EVI2A, EVI5, EXOSC2, EXOSC5, EXT1, EYA3, EZH2, F11R, F12, F2R, F2RL2, F9, FA2H, FAAH, FABP7, FADD, FADS1, FADS2, FAM120A, FAM13A, FAM171A1, FAM171B, FAM193A, FAM221A, FAM234A, FAM3C, FAM90A1, FANCA, FANCI, FAR1, FAS, FASLG, FBLN2, FBN2, FBRS, FBXL5, FBXO5, FCGR2B, FCMR, FDFT1, FDPS, FDXACB1, FDXR, FEM1B, FEN1, FERMT2, FEZ1, FGD3, FGF18, FGF19, FGF2, FGF8, FGFR1, FGFR2, FGFR3, FGR, FH, FHL1, FIBIN, FKBP11, FKBP4, FKBP5, FKBP9, FLNB, FLNC, FLOT1, FN3KRP, FOS, FOSL1, FOXA1, FOXC1, FOXK2, FOXN1, FOXO1, FOXO3, FOXO4, FOXP1, FPGT, FPR3, FREM2, FRMD4A, FRMD4B, FRYL, FRZB, FSIP1, FSTL1, FSTL3, FXYD2, FYB1, FZD2, FZD6, FZR1, G0S2, G3BP1, G6PD, GAB1, GABARAP, GABARAPL1, GABBR1, GABRA5, GABRB3, GADD45A, GADD45B, GAK, GALNT11, GALNT15, GALR2, GALT, GART, GAS1, GAS2L3, GATA6, GATM, GBA1, GBP1, GBP2, GCAT, GCGR, GCH1, GCLM, GCN1, GCNT1, GDI1, GDPD2, GEMIN6, GFI1, GFUS, GGCX, GH1, GJD2, GLCCI1, GLG1, GLIPR2, GLRB, GLRX3, GLS, GLT8D2, GLTP, GNAI1, GNAI2, GNAI3, GNAO1, GNAS, GNAZ, GNB2, GNB3, GNG8, GNGT1, GNGT2, GNLY, GNRHR, GNS, GOLGA8A, GOPC, GOSR1, GOT1L1, GOT2, GPC1, GPC4, GPD2, GPR12, GPR171, GPR176, GPR180, GPR183, GPR19, GPR35, GPR65, GPR87, GPRASP1, GPSM2, GPSM3, GPX2, GRAMD2B, GRB2, GRB7, GRHL1, GRHPR, GRIA3, GRIN2D, GRM8, GSC, GSR, GSTA4, GSTM5, GSTZ1, GSX1, GTF2A2, GTF2B, GTF2H3, GUCY1A2, GUCY1B1, GYPC, GZMB, H2AB1, H2AC14, H2AC18, H2AC19, H2AZ2, H2BC17, H2BC18, H3-3B, H3C13, H4C15, H4C4, HADHA, HBP1, HCAR3, HDAC8, HELLS, HERC1, HEXA, HGSNAT, HIC2, HILPDA, HINT1, HJURP, HLA-DMA, HLA-DOB, HLA-DQA2, HLA-DQB1, HLA-DRB1, HLCS, HLF, HLTF, HMGA1, HMGB1, HMGCS1, HMGCS2, HMGN2, HMHB1, HMMR, HMOX1, HNRNPA2B1, HNRNPU, HOOK2, HOPX, HOXA9, HOXB1, HOXB3, HPD, HPGDS, HRAS, HSD11B1, HSD17B8, HSDL2, HSPA1A, HSPA4L, HSPB1, HUS1, HYI, ICAM1, ICE2, ICMT, ID1, ID2, IDH3A, IER2, IFI16, IFI27, IFI44, IFIT1, IFIT3, IFITM1, IFITM2, IFNA16, IFNA6, IFNA8, IFNAR2, IFTAP, IGF1, IGF1R, IGF2BP3, IGFBP2, IGFBP4, IGFBP6, IGLL1, IHH, IKBKB, IKBKG, IKZF1, IL10RA, IL12RB1, IL13RA1, IL18, IL18R1, IL1A, IL1B, IL1R1, IL27RA, IL2RG, IL33R, IL4, IL5RA, IL6R, IL6ST, INCENP, INHBA, INKA2, INPP5B, INPP5D, INSIG1, INSL6, INSR, IP6K1, IQGAP2, IRAK2, IREB2, IRF2, IRF8, IRF9, IRS1, ISG20, ITGA11, ITGAE, ITGB1, ITGB4, ITM2A, ITM2B, ITPKA, ITPKB, ITSN1, JAG1, JCHAIN, JMY, JUN, JUNB, JUND, JUP, KALRN, KANK2, KANK3, KANSL1, KAZN, KCNC1, KCNG4, KCNH6, KCNH8, KCNJ11, KCNJ2, KCNJ5, KCNS2, KDELR2, KDM3A, KDM5C, KIAA0040, KIF11, KIF14, KIF20A, KIF23, KIF2C, KIF3C, KIF5A, KIF5C, KIFC1, KIR2DL3, KIR3DL1, KLC1, KLC3, KLF1, KLF10, KLF2, KLF3, KLF4, KLF9, KLHDC10, KLHDC2, KLHL26, KLHL41, KLK7, KLRG1, KLRK1, KMT2A, KNDC1, KNTC1, KPNB1, KRAS, KRT14, KRT17, KRT18, KRT23, KRT5, KRT7, KRT83, KRT85, KRT86, KYNU, LACTB, LAMA5, LAMB2, LAMB4, LAMC1, LAMP2, LAMP3, LANCL1, LAPTM4A, LAPTM5, LARP6, LCK, LCP2, LDLR, LDLRAP1, LENG9, LEPROT, LGALS1, LGALS3, LGALS3BP, LGALS9, LGR5, LHB, LIF, LIFR, LIG1, LIG3, LILRB4, LIMK1, LINGO4, LIPC, LMNA, LMO4, LNPEP, LNX1, LOXL2, LPL, LPXN, LRAT, LRBA, LRFN5, LRP12, LRRN3, LSM4, LTA, LTB, LTB4R, LUM, LURAP1L, LY6E, LY86, LYPLAL1, LZTFL1, MAD1L1, MAD2L1, MADD, MAF, MAFB, MAGEA1, MAGEA6, MAGEB1, MAGEB2, MAGED4, MAGI1, MALL, MAN2A1, MAOB, MAP10, MAP2K2, MAP3K1, MAP3K12, MAP3K5, MAP4, MAPK1, MAPK12, MAPK3, MAPKAPK5, MAPT, MARCKS, MARF1, MARK2, MAST3, MATK, MBNL2, MCAM, MCF2, MCFD2, MCL1, MCM4, MCM5, MCM6, MDC1, ME1, MED1, MED19, MED20, MEF2A, MEIS2, MERTK, MET, METTL1, METTL3, MFAP3, MFAP5, MFGE8, MGST1, MGST3, MIA2, MICAL2, MICALL1, MIF, MIGA2, MKNK2, MLLT3, MLPH, MMD, MME, MMP11, MMP13, MMP25, MMP7, MMP9, MNAT1, MOAP1, MOSPD3, MPHOSPH6, MPO, MPZ, MPZL1, MRC1, MRPL44, MRPL45, MRPS10, MRPS30, MRS2, MRTO4, MS4A6A, MSANTD3, MSH2, MSH4, MSMO1, MT-ATP6, MT1HL1, MT1M, MT1X, MT2A, MTARC2, MTHFD2, MTIF2, MTM1, MTMR11, MTMR3, MUC1, MUC4, MUC5AC, MVD, MYB, MYBL2, MYBPC1, MYBPC2, MYBPH, MYCL, MYH10, MYH11, MYH9, MYL11, MYL12A, MYL4, MYO1E, MYO6, MYOD1, MYOF, NAA10, NAA38, NAMPT, NASP, NAT1, NAV3, NBR1, NCAPD2, NCAPG2, NCAPH, NCBP2, NCK1, NCOR1, NDE1, NDRG1, NDRG4, NDUFA1, NDUFA3, NDUFA5, NDUFA9, NDUFS7, NDUFV2, NEK1, NEK2, NELFB, NELFCD, NEU1, NEUROG1, NEXMIF, NEXN, NF2, NFAT5, NFATC1, NFATC3, NFATC4, NFE2L1, NFIA, NFKB1, NFKB2, NFKBIA, NFKBIB, NFKBIE, NFYA, NHLH1, NHSL1, NIPA2, NIPSNAP3A, NISCH, NKIRAS1, NLRP2, NME1, NME3, NMT2, NOG, NOLC1, NOP53, NOP56, NOTCH1, NPAS1, NPC1, NPC2, NPM1, NPTX1, NPY2R, NR1I2, NR2F2, NR4A1, NR4A2, NR4A3, NR5A1, NRAS, NRBF2, NRBP2, NRG4, NRSN1, NT5DC2, NUB1, NUCB2, NUMA1, NUP133, NUP188, NUP205, NUP210, NUP43, NUP50, NUPR1, NUSAP1, NXT1, OAS1, OGFOD2, OMD, OR2T10, OR52A1, OSGIN1, OTP, OXCT2, P3H2, PADI3, PAFAH1B2, PAFAH1B3, PAFAH2, PAK1, PAK1IP1, PAK4, PAM, PAQR4, PAQR5, PARD3, PARM1, PARP2, PATJ, PAX2, PAX6, PAX8, PAXBP1, PBK, PBX2, PBX3, PC, PCDHB11, PCGF3, PCLAF, PCNA, PCOLCE, PCOLCE2, PDCD2L, PDCD6IP, PDE10A, PDE11A, PDE1A, PDGFD, PDGFRA, PDIA6, PDK4, PDZRN4, PEA15, PECAM1, PEF1, PENK, PER1, PERP, PEX2, PFKFB4, PGAM1, PGLYRP2, PGM5, PGPEP1, PGRMC2, PHACTR1, PHACTR2, PHB1, PHETA2, PHF8, PHKA2, PHKG2, PHLDA1, PHLDA2, PHLPP1, PHLPP2, PHTF2, PIAS1, PIBF1, PIDD1, PIGH, PIK3AP1, PIK3C2G, PIK3CA, PIK3CG, PIK3R1, PIK3R3, PIK3R5, PIK3R6, PIM3, PIN1, PINK1, PKP2, PKP3, PKP4, PLA2G12A, PLA2G3, PLA2G4A, PLAAT1, PLAAT3, PLAC8, PLAT, PLCB3, PLCG1, PLCL1, PLEKHG3, PLEKHO2, PLIN2, PLOD2, PLPP3, PLSCR1, PLTP, PLXDC1, PLXNA1, PLXNB3, PMAIP1, PMF1, PMP22, PNISR, PNMA1, PNMT, POGK, POGZ, POLR1D, POLR2A, POLR2C, POLR2E, POLR2K, POLR2L, POLR2M, POLR3C, POLR3G, POM121, POSTN, POU2AF1, POU2F2, PPARGC1A, PPAT, PPIE, PPIF, PPIL2, PPM1A, PPM1B, PPOX, PPP1CC, PPP1R11, PPP1R12B, PPP1R15A, PPP1R35, PPP2CA, PPP2CB, PPP2R1B, PPP2R3B, PPP2R5B, PPP2R5C, PPP2R5D, PPP3CA, PPWD1, PRAF2, PRDM16, PRDX4, PRDX6, PREB, PRIM1, PRKAA2, PRKACA, PRKACB, PRKAG1, PRKAR1A, PRKAR1B, PRKAR2B, PRKCA, PRKCB, PRKCG, PRKCI, PRKCQ, PRKDC, PRKG1, PRKX, PRLHR, PRMT1, PRMT5, PRNP, PROK2, PROS1, PRPS2, PRR4, PRR5, PRRC2A, PRRG1, PRTN3, PSAT1, PSG5, PSMA1, PSMA2, PSMA3, PSMA4, PSMA5, PSMB1, PSMB3, PSMB4, PSMB5, PSMC1, PSMC2, PSMC5, PSMC6, PSMD10, PSMD11, PSMD12, PSMD2, PSMD3, PSMD4, PSMD5, PSMD7, PSMD8, PSMD9, PSME1, PSME4, PSPH, PSTPIP2, PTEN, PTGDR2, PTGER4, PTGS2, PTHLH, PTK2B, PTMA, PTMS, PTPN4, PTPN5, PTPN6, PTPRK, PTPRO, PTPRR, PUDP, PUS7, PUS7L, PXK, PXMP2, PXYLP1, QDPR, QPCTL, QPRT, QSOX1, QTMAN, RAB12, RAB1A, RAB20, RAB31, RAB34, RAB5C, RAB6A, RAB7B, RAB9A, RABGAP1, RAC1, RAD23B, RAD50, RAD51AP1, RAD51B, RAF1, RALY, RAMP1, RAP1A, RAPGEF5, RAPGEFL1, RAPH1, RARB, RARRES1, RASGRP3, RASSF3, RASSF5, RASSF7, RAVER2, RBL1, RBM10, RBM26, RBMS1, RBP1, RBP7, RBPJ, RCBTB2, RCC1, RCC2, RDX, RECK, REL, RELA, RELN, RET, RETREG1, REV3L, RFC4, RFPL3, RFX7, RGN, RGS10, RGS2, RGS20, RGS5, RHOA, RHOBTB3, RHOD, RHOQ, RINT1, RMDN2, RMI1, RMND5A, RNF112, RNF125, RNF25, RNF41, RNF43, RNGTT, ROBO2, ROCK1, ROGDI, RORA, RPA2, RPL11, RPL13A, RPL15, RPL22, RPL23A, RPL3, RPL31, RPL36AL, RPL4, RPL41, RPL5, RPL6, RPL7, RPN2, RPP30, RPS10, RPS13, RPS15, RPS18, RPS19BP1, RPS21, RPS26, RPS27A, RPS6, RPS6KA1, RPS6KA2, RPS6KA4, RPS6KB2, RPS7, RPS8, RRAS2, RRM1, RRM2, RSAD2, RSPO3, RSRP1, RTL6, RUNX1T1, RUNX2, RUNX3, RUVBL2, RWDD1, RXRB, RYK, S100A10, S100A6, SACM1L, SAFB2, SALL4, SAMHD1, SAMSN1, SAP30BP, SAPCD2, SASH3, SAT1, SATB1, SBF1, SCARB2, SCD, SCGB1A1, SCMH1, SCPEP1, SCUBE2, SCYL3, SDC1, SDC2, SDHB, SEC22A, SEC61B, SEC63, SEL1L, SELENOT, SELPLG, SEMA3D, SEMA4D, SEMA5A, SEPTIN4, SERF2, SERP1, SERPINB6, SERPINE1, SERPINE2, SERPINH1, SERTAD2, SETD7, SF3B3, SF3B5, SFN, SFRP1, SFTPA2, SFTPC, SFTPD, SGCD, SGK1, SGPL1, SGSH, SH2B3, SH2D5, SH3PXD2A, SHANK2, SHANK3, SHC1, SHMT1, SHROOM3, SI, SIGMAR1, SIRPA, SIRT3, SIX1, SKP2, SLA2, SLBP, SLC12A2, SLC16A1, SLC1A1, SLC1A5, SLC22A11, SLC22A23, SLC24A4, SLC25A22, SLC25A28, SLC25A37, SLC25A39, SLC25A46, SLC2A1, SLC2A4, SLC2A4RG, SLC2A7, SLC35B1, SLC35F3, SLC35G2, SLC38A1, SLC38A4, SLC39A8, SLC44A4, SLC6A12, SLC6A15, SLC6A2, SLC6A20, SLC71A2, SLC75A1, SLC7A5, SLC7A6, SLC9A1, SLC9A3, SLCO4C1, SLCO6A1, SLIT1, SLPI, SMAD1, SMAD2, SMAD3, SMAD5, SMARCB1, SMARCC1, SMARCC2, SMARCD3, SMC1A, SMC2, SMC4, SMG8, SMG9, SMIM5, SMPD3, SMPDL3A, SMS, SMURF1, SNAI2, SNAPC2, SNCG, SNRPA, SNRPD2, SNTB1, SNX5, SNX6, SOCS1, SOCS2, SORD, SORL1, SOS1, SOWAHA, SOX18, SOX2, SOX4, SOX6, SPACA7, SPAG16, SPAG5, SPATA2L, SPDYA, SPG11, SPHK1, SPI1, SPINK2, SPINT2, SPMIP10, SPOCK1, SPON1, SPP1, SPRY1, SPSB3, SPTAN1, SQSTM1, SRGN, SRMS, SRSF1, SRXN1, SSB, SSR1, SSRP1, SSTR2, SSX2IP, ST13, ST3GAL4, ST3GAL5, ST6GALNAC2, ST8SIA3, ST8SIA4, STAC, STAG1, STARD6, STAT2, STAT4, STAT5B, STAU2, STC1, STC2, STK10, STK17A, STK17B, STK33, STK4, STMN3, STRAP, STRBP, STRN3, STX11, STX1B, STX7, SUB1, SULT1A4, SULT1C2, SULT2B1, SUMO2, SUN1, SUPT6H, SVEP1, SVIL, SYCP1, SYCP3, SYK, SYNCRIP, SYNE2, SYNPO, SYNPO2, SYT17, SYT2, SYT6, TAAR5, TAB2, TACC3, TAF11, TAF1C, TAF3, TAGLN2, TAGLN3, TALDO1, TANC2, TAP1, TAPBP, TAPT1, TARS2, TASP1, TATDN1, TBC1D10C, TBC1D30, TBCD, TCEAL2, TCERG1, TCF7, TCF7L2, TCHHL1, TCL1B, TCN1, TCP1, TEAD2, TEC, TECR, TEFM, TELO2, TENM2, TERF2, TESPA1, TEX13B, TFAP2C, TFDP1, TFE3, TFEC, TFF1, TFPI2, TFRC, TGFB2, TGFBI, TGM2, TGOLN2, TH, THBS1, THBS4, THRA, THTPA, THY1, TIA1, TIAL1, TIE1, TIMM8A, TIMP1, TIMP2, TIMP3, TIPIN, TJP1, TK1, TKT, TLE3, TLN1, TLR1, TM2D2, TM4SF1, TMBIM6, TMC6, TMCC3, TMCO1, TMED6, TMEM115, TMEM127, TMEM131, TMEM141, TMEM14C, TMEM150A, TMEM164, TMEM176A, TMEM176B, TMEM187, TMEM218, TMEM223, TMEM248, TMEM260, TMEM64, TMEM97, TMPRSS11A, TMPRSS3, TMSB4X, TMTC4, TNC, TNFAIP3, TNFRSF1A, TNFRSF1B, TNFRSF6B, TNIK, TNNT1, TNNT2, TNPO3, TNRC6A, TOMM70, TOP1, TOP2A, TOP2B, TOPBP1, TOR3A, TPBG, TPD52L1, TPK1, TPM2, TPM4, TPO, TPR, TPST2, TRAF1, TRAF5, TRAK1, TRANK1, TRAPPC6A, TREX1, TRIAP1, TRIB2, TRIM14, TRIM22, TRIM28, TRIM29, TRIM36, TRIM39, TRIM59, TRIM9, TRPC6, TSC22D1, TSC22D4, TSFM, TSPAN3, TSPYL5, TSR3, TTK, TTLL5, TTYH2, TUBA4A, TUBB, TUBB2B, TUBB3, TUBB8, TUSC1, TUT4, TWIST1, TXN, TXNDC12, TXNDC16, TXNIP, TXNL4B, TYR, UAP1, UBA52, UBE2C, UBE2E2, UBE2J1, UBE2N, UBE2S, UBE3A, UBE4B, UBP1, UBTF, UCHL1, UCK2, UCP2, UGCG, UGP2, UGT1A4, UGT1A6, UGT2A3, UGT2B17, UNC119B, UNG, UPP1, UQCRFS1, UQCRH, USF2, USO1, USP25, USP8, UTS2, VAMP2, VAT1, VAV2, VAX1, VCAM1, VCAN, VCL, VDR, VEGFA, VGLL4, VIM, VIPAS39, VPREB1, VPS13B, VTCN1, WASL, WDR77, WDR82, WDR90, WFS1, WNT11, WNT2, WNT4, WNT5A, WNT6, WWOX, XAF1, XK, XPNPEP1, XPO1, XRCC5, XRCC6, YAF2, YARS2, YBX3, YES1, YIPF5, YWHAE, YWHAQ, ZAP70, ZBTB11, ZBTB3, ZC3H4, ZC3H7B, ZC3HAV1, ZFHX3, ZFP36L1, ZFP36L2, ZFP82, ZFP91, ZFR, ZFTA, ZIC3, ZKSCAN3, ZKSCAN7, ZMAT4, ZMIZ1, ZNF239, ZNF30, ZNF384, ZNF418, ZNF562, ZNF672, ZNF700, ZNF747, ZNF787, ZNF799, ZW10
